Source: Rummagene, which extracts columns of genes from supplementary tables. Genes are given as human symbols even where the study used another organism, and not in the table's order.

Genes (2309): MAPK6, PTPRN2, ALPK1, HAL, STK36, AK5, SCNN1G, BAG1, JAK2, ZAP70, ITPKC, MYH7, KCNH7, S100A11, MAPKAPK5, SERPINB6, CCR5, CTDNEP1, HIBADH, AKAP13, PTPRC, GABRP, ACVR1, CACNA2D1, GLUL, NEK6, BMPR2, CSNK1A1L, CDK10, GABBR1, NDUFV1, NR1H4, GPX3, CDK9, DYRK1B, SUCLG1, TRIM28, SLC1A2, HPRT1, PCCB, ADAM33, KIF3B, MGST1, JAK3, LRP1, MAP2K7, SEC14L3, SLC25A2, CA10, TAF1L, HPGDS, NEK5, PFKFB2, MAPK14, PTPRR, DPP6, HTR1F, SLC6A4, GLYAT, PECR, PTPN12, FOLR2, SCLY, CTSV, NDUFB3, CTSK, CSAD, ACP5, F3, PAM, NR1I3, CDC25C, ACP3, OPLAH, MMUT, PGD, DLG4, PCMT1, SIGMAR1, CDKL3, DYRK4, CHRNB3, DHRS4L2, GRID2, PICK1, ACY1, COX6A2, DUT, STYXL1, ANXA5, TNS2, PPM1G, METAP2, TRRAP, RNGTT, CDK15, SHARPIN, APCS, SERPINB2, NME4, VAMP1, RPS6KC1, PDE6G, CAMK2G, MCCC2, PSTPIP2, EHHADH, HSD11B2, PLAU, MMP26, TAB1, PTPA, ITPA, PRDX2, MTMR10, PPTC7, RDH13, PAH, SLC7A11, MMP13, ME2, TBXAS1, NUCKS1, LATS1, PTK7, KCNQ1, GABRA3, LYZ, DNPEP, MYH14, MGST2, CACNG1, ITPKB, TAP1, LGSN, FGFR3, SRMS, CKMT1B, UGT1A9, PIP4K2C, PRKCE, PLOD1, ALDH5A1, TPD52L3, CHD1, PIP5KL1, CDK4, LIPT1, WDSUB1, AKR1A1, CA2, ARHGAP26, SPEG, GUCY2C, PDE8B, MLKL, LARS1, TNNI3K, DHODH, GUCY2D, ACE2, TRIO, PTPRD, PPCDC, MTNR1A, NISCH, PTPRA, ALDH9A1, PEAK1, RBKS, PCSK2, DUSP10, ALDH3A2, PPIH, NQO2, FGFR1, MMP24, SLC38A3, GRID1, PACSIN2, ENPEP, PPP1R14C, GIT1, AKAP14, PTK2B, CD52, COXFA4L2, NDST1, SCN2B, SSTR5, GSTK1, FN3KRP, GAD2, P2RY2, INPP5A, CHRNA4, VARS1, CA8, OXSR1, CACNB2, BCAT2, SFTPA1, ALDH3B1, ATP6V1C1, IRGC, AANAT, GGPS1, SERPINA5, SV2A, MYO3A, ABCC9, PRG2, PRODH, OXCT2, PACSIN3, CDC14B, EIF2AK2, LDHAL6A, GABRR2, KIT, LIPJ, CDKL2, TRAPPC4, GRK3, NDUFS1, CCT3, INPP5B, ADK, MTTP, CTRB1, MKNK2, CRB2, ZMYND8, KYAT3, TNNC1, MAK, TRAPPC3, SLC16A1, NPY2R, PIM2, GALE, FARS2, NME5, GABRA5, P3H2, C1QC, ETNK2, C4B, EPHA10, LGALS2, REN, LCMT1, PDE4C, CA9, FNTB, DSTYK, MAPK11, COQ8A, ANXA2, CAMK1, SORD, NEK7, CHRNA6, ITGA2B, MTMR2, IL2RG, PDE3A, DCXR, TWF1, ERBB3, PPP1R14D, PANK4, KALRN, CES1, CINP, TSKS, PITPNA, CANX, PDE3B, GDI1, CDC42BPB, MKNK1, UROD, IL11RA, HADH, SNRPA, ARF6, MST1R, CACNB3, PPP3CB, MAPK12, PARK7, SIK2, SDS, FCGR3A, NMT1, NPSR1, GKAP1, CLPB, TUBA3C, GRIA2, CP, ACVR1B, CA14, PTP4A1, PIP, CACNB1, SCARB1, HRH3, SLC1A3, HGS, TRAPPC2, DCTD, CPO, DCLK1, PPP1R7, PIK3CD, SLC6A1, CRPPA, PCYT1A, TNNC2, KRT8, PTH1R, KCND3, FCGR3B, PRDX5, SCN5A, GLYATL2, PPP1R3E, STK32A, MME, IGFBP7, ARSA, PIK3CG, ELSPBP1, VWF, CSF2RB, SRPK3, KCNMB2, ENO3, TARS1, GK5, ATP5F1A, RAB5A, F13A1, SLC25A4, NMRAL1, PRKCI, MAP4K3, ME3, NADK, PGA3, FLT3, CDC7, GNE, RBP3, RIOK1, DGKQ, DECR1, ADORA3, ACADS, SLC7A8, NDUFB9, KCNK3, CTH, MTMR8, PRSS2, VRK1, ADRA1B, IRAK1, PSAT1, GLRX, PADI4, UQCRC1, MYLK4, PTPN6, TRPA1, PDP1, MUC2, PTPN9, TXNDC12, PTK6, MAPKAPK2, NRBP1, ALPI, GLS2, FCRL2, C1QA, GLRA3, SDHA, IFNGR1, KCNK9, SLC16A7, FGF4, FNTA, MINPP1, MARK3, NDUFS2, HPD, CHRNA9, TF, NIM1K, CDK16, OGFOD2, PDXDC1, GP9, SLC9A1, CEL, CAMK2A, PGGT1B, MAP3K7, KCNN2, SDSL, NDUFA7, COX5B, RAB8B, ACOX1, PTPRS, EPHB3, CEACAM1, DGKG, THAP12, PFKM, MAP3K15, CA11, PAICS, PFKFB3, SCN4A, APRT, KRT7, IARS1, RETSAT, CHRNA10, CELA1, PAK4, EARS2, ELANE, DRD2, NR1I2, MC2R, CCL8, PPM1D, CFTR, SST, PPP1R12C, MAST3, PKIG, ROR2, CIB3, MAGI3, AARS2, EPRS1, SCNN1B, RPS6KB1, IYD, CDKN1C, GAD1, CSF1R, SCN9A, STK32B, FTH1, GFUS, EPX, LCT, MATK, ULK1, GP1BA, AASS, NDUFS5, AGTR1, GPX5, TMLHE, PDK3, HMGCR, GSTA2, SLC22A4, SULT1A1, MAP3K11, SDF2, PI4KB, AMN, CA6, ASGR2, CACNA2D2, CBS, OPRM1, PCTP, SNU13, HUNK, NDUFC1, PLK2, IRAK4, HNMT, PFKP, SPTBN1, AAK1, GCGR, FBP1, PPP3R1, FCSK, KAT2A, ERN1, DPH5, NDUFA11, RPS6KA5, PAEP, GCK, PPA1, PIK3R2, CDC42BPA, B4GALT4, SCYL2, PLOD3, HCN2, STK31, PASK, SLC6A14, PPP1R21, CDA, PREP, SAR1B, MOCOS, PCYT1B, MAP3K19, SRC, ST14, INPP1, B4GALT1, MAT1A, ADORA1, PI4K2B, MTHFD2, LGALS7, MCFD2, SPIRE2, PKN1, ALDH1L1, PRNP, GLUD2, TACR1, EPHB2, LPL, ASPA, AK4, RAMP1, PDHB, PAK1, CLCN2, GALK2, CBR1, RBP1, TRDMT1, ARL3, MAPK8IP2, CTSG, QPRT, CERKL, PURA, PADI6, GALK1, VAMP2, GRIN1, PGLYRP3, OGFOD1, LCN2, ADCK2, DYRK2, MTNR1B, GIT2, DUSP23, IDH3A, NARS1, FST, HNF4G, GRK5, LDHC, TRIB1, KYNU, BEGAIN, CAVIN3, ARPC1B, ABL1, CFD, BRAF, PANX1, PRKCA, PPP1R3A, EPHB6, GRM7, ARF1, S100G, CHKB, PPP5C, NR1H2, GGCX, FABP6, CLPS, GRK1, NTSR2, MGAM, ARL5B, SPTLC1, ENOPH1, PTGR1, ALK, KCNJ1, L3MBTL1, ZFY, SERPIND1, DDC, AFG3L2, ENPP1, AURKB, CAPN1, STK4, PANK2, LGALS9, STYK1, HTR2A, DUSP11, GSTO2, NAPB, RIPK4, PLA2G7, ACTA1, MYLK3, DDR1, GLA, MARK1, SPINK6, GLP2R, SLC13A3, P2RY12, PPARD, LMTK2, OTC, PRPS1L1, DBH, ACVRL1, PADI1, CNKSR3, RIPK3, COX7A1, NTRK2, PLK4, CNKSR1, TESK2, CUTA, PPFIA2, PPP2R2A, APOE, NPR3, SLC32A1, HCRT, CD3D, FASTK, MPRIP, ACP6, NARS2, SFTPD, SLC18A2, SKP1, SPRYD3, RDH12, AKR1B1, PRDX6, PLOD2, GNGT1, GABRA4, DCLK3, DGKZ, MAPKAP1, ADORA2A, AADAT, C5, SGK3, STK38L, NGF, STK10, ALPK2, PNMT, PRSS3, CANT1, SLC23A1, UGP2, RPS6KB2, PHPT1, CHEK1, GABRG1, CILK1, AADACL2, STK39, RALA, PPP1R26, THRA, FGG, IARS2, STK11, ACSS2, OPRL1, PLK1, NDUFS4, PTGER3, NPC1L1, DCK, GNPDA1, ERBB2, GBA1, ACSL4, ABCC2, PRKCG, RAF1, OAZ2, ALLC, NRK, BRSK2, NDUFS8, EPHB1, UGDH, CTNS, PIK3R1, CKS2, PRKAA1, S100A4, EPM2A, PSKH2, CAMKK1, HAO2, PTPRF, RENBP, CDKN2A, MAPK13, SCN3A, HIPK2, LSM6, PPIC, MELK, LTA, CDKN1A, CAMK2D, SCN10A, CPS1, RABGGTB, UAP1, PPP2R3B, B4GALT3, C1R, STRADB, CYSLTR2, TARS2, NRBP2, HTR2C, DUSP12, PRKD1, MTM1, EPN1, CDKN2C, S100A1, PIP5K1B, NDUFA10, MARCKS, CDK19, ACYP2, PTPN23, PSPH, TYR, PROC, CTSF, DAPK2, ARPC5, TEX14, ATP8A1, CHRNA3, FOLR3, PPP4R1, EFNB2, STK33, SBF1, F7, STK40, NT5C, AZGP1, ACSL3, PTPN1, SLC19A2, PTPN3, TUBB1, CHRNE, TUBB, PRKAR1B, RCVRN, DUSP2, CHRNB2, FPR1, PRKD2, VDAC1, MCCC1, AK1, PRKACB, PDPR, RPS6KA2, AKAP1, QPCT, SRR, CDK18, AKAP3, DOK1, SUCLA2, FER, GADL1, KARS1, HACD1, TTN, RAB7A, ADH1C, PRKACA, MYL6B, B2M, CPD, GNG2, CASR, GRIN2D, CDK6, TRPM7, CNR1, SLC1A1, PIK3C2G, CD3G, NDUFV3, DHRS11, HIPK1, GCDH, CDC42SE2, MMP12, ADRB1, ITGAL, TUB, UQCR10, SEC14L4, NCOA5, ATOX1, NUAK1, TNFSF11, ARF4, CMPK1, CDK5R1, DGKK, GCH1, PLEKHA1, ADRA1A, ALDH3A1, PPP1R3F, PKDCC, LMTK3, IBTK, CHUK, RDH14, FGA, HLA-DQB1, MTMR1, CYC1, CD3E, NSDHL, MMP3, PNPO, TCN1, PRKRA, CTSH, FECH, STMN4, PPM1F, MAPK9, PTPRZ1, MAP3K8, CROT, MMP21, AVPR1A, PFN2, BGLAP, ROR1, GABRQ, EPHA7, PRKAA2, PTPN2, RNASE3, SLCO2B1, MAP3K13, PMP2, PTPDC1, CDK12, NRIP1, RARG, FGFR2, HSD17B6, SNX3, CD247, ADAMTS5, HTR4, DRD4, OBSCN, ADH1B, PTPN22, TAB2, DAPK3, PPP2CA, PPP3CA, INPPL1, RSKR, PLCL1, CDC42BPG, MINK1, IKBKE, CDO1, TSSK3, LIAS, LIMK1, SCN4B, AVPR2, SIGLEC7, GFER, RET, PPP1R3B, MAPK8, MAP3K4, BHMT, HBA1, MOS, PIPOX, CSNK1E, KCNMB1, FLT4, AKAP7, ACAD8, CDC25A, CRYZ, GLT6D1, MAN2A1, EPHA1, PTPRB, PIK3C3, SMPD4, SLC19A3, CDK2, EGFR, PTS, GRIK4, EXTL2, DMPK, INSRR, SCNN1D, MYO3B, SLC16A2, PTGS1, SBK1, NDUFC2, APOH, GABRG2, RIPK1, YARS1, NT5M, PPP1R1B, FYN, NTRK1, TEK, PDIK1L, CALM1, CHEK2, GRIN2C, OAT, IDE, FES, MMAB, COL2A1, CYP4A11, LCMT2, OAZ3, OPRK1, PLK3, PFKFB4, TNIK, SLC25A18, GABRR1, MAST1, TBXA2R, ACAT1, INPP5J, GLIPR2, GAPDH, BDH1, MADD, UBC, MTOR, COX7B, IKBKG, LRAT, CACNB4, S100B, UGT3A1, CYP3A5, LCTL, GUK1, PFN1, LMTK1, CKMT2, SULT1B1, UHMK1, GRIA3, FARSA, NR1H3, RYK, CACNA1S, MMP10, MASTL, RIPK2, PPP1R9A, PPP1CA, FN3K, DGUOK, ALAS2, KAT5, SRPK1, SCNN1A, RAMP3, CHRM4, GLTP, PFKFB1, DYRK1A, UBA1, CHRM1, SH3KBP1, CALR, SLC16A6, NFS1, SPHKAP, EGLN3, SI, PHYH, PPP1R8, MMP8, FXYD2, SLC22A11, MERTK, CAMK4, LSS, ABO, RPS6KA6, PTK2, MAP2K6, CCKAR, MS4A1, GPT2, PHOSPHO2, OGDH, SQLE, GABRB1, STK11IP, EDA, GAA, PPIA, KCNK1, KCNN4, RXRG, TAF1, FTCD, PDE7B, PIGA, HS3ST3A1, KLK1, NEK11, ADCK1, HSPG2, PDXK, ADRA2A, MTMR3, RNASE2, LTK, AHCY, SGK1, NAGPA, POMC, NDUFA1, TFPI, SLC6A7, LRRK1, SPTLC3, NADSYN1, CASP7, MOK, CKM, CALM2, SLC1A4, PPP1R1C, SLC7A1, STK17B, SYTL4, PTPRG, TPMT, PRKACG, DHPS, PPIG, PHOSPHO1, PPP2R2D, PIP4K2B, TTK, CTDSPL, ACVR1C, PHKG1, CHKA, PPP1R37, NAGA, PRKX, COX5A, DHFR2, KCNJ8, GSS, FLT1, NEU1, MTMR7, PDP2, TREM1, ACAT2, TESK1, PHKB, PLPP2, GLYATL1, DUSP18, BRSK1, CDKN2D, SCYL3, CTSS, ABCC8, PIKFYVE, KLK6, AKAP6, PHKG2, ERBB4, SLC1A5, TYROBP, CDKL1, ROS1, ADSS1, MMP28, NDUFA5, ALPG, PARS2, PINK1, GRIK2, TIE1, TEC, PPP1R13B, ABCE1, CA12, ABL2, FCER1G, HTR1D, ARPC4, SLC16A3, SULT2A1, CAMLG, PKM, PPBP, AXL, SLC6A8, SLC7A2, DCLK2, PPEF2, KCNA4, ARPC3, PTEN, MTR, MBL2, TRIM24, SSH3, SLC12A2, CDK7, DUSP14, P3H1, MED1, FAH, MAPK15, SLC25A13, SAXO4, IGSF10, LPA, MAP2K3, YES1, SMS, BMPR1A, GPD1, PPP2R1A, CYTH2, TPTE2, CA1, MAP3K20, ACACB, MAPK7, NPR1, ELP1, KCNJ11, SIRPA, DPP4, PKN3, KDM5D, GCA, NME3, ADORA2B, S100A2, GK2, PPFIA1, SLC25A20, PGAM2, ENPP3, MAPK8IP3, CDK11A, LAT, ZC3HC1, ETFDH, SLC12A5, PLA2G2E, BACE1, SUOX, VDAC3, PAK3, PLPBP, S100A7, GUCA1A, EPHA2, PDE11A, HCK, KHK, KIF1A, PRKCB, TGM2, CD33, F2R, NEK3, CPA1, PPP3CC, PAPOLA, VRK2, TRIM33, MAP3K2, WEE1, CSNK1G3, AK8, PTPN20, TUFM, NGB, HMGCL, SLC25A12, HINT1, NEK9, HIPK3, PPM1E, CHRNB4, PLIN3, CTLA4, BAIAP2L1, CTDSP2, SYN1, SLC12A1, CSNK2A2, GABRR3, HTR1E, PROS1, CSK, NAGLU, MAP3K12, NDUFA6, UQCRB, PDK2, ALDH1B1, EPHX2, HTR6, PTPRK, PTGER2, PTPRJ, EGLN2, CHRNA5, ACSL1, ADH4, AK3, UGCG, PIP5K1C, STK25, ACY3, MYL12A, ENPP2, SLC12A3, PPP2R5B, MAST4, PTPRE, PPP4C, PDK1, RAB9A, SLC8A1, INPP4B, TUBA8, DNASE1, CIT, LATS2, WHR1, FAAH, HACD2, HRH4, INPP5F, CD1D, IRAK2, UCK2, KRT12, HK1, TYRO3, GLRA2, KCNH6, BST1, NDUFB5, PADI2, AVPR1B, FTL, GRK7, CAMKK2, DGKE, AKAP8, PDE4B, CAMP, DGKI, CDK20, IP6K3, CRH, ALPK3, PTP4A2, ETNK1, ACP2, PRKDC, TLK2, COQ8B, PRAG1, PDE6H, CASK, HPX, PTPN11, EPHA3, GSTM4, PRKAB2, GCAT, CHRNG, PIK3C2B, TLK1, CD209, AMT, M6PR, MGAT1, MAPK1, FADS2, GATM, PACSIN1, CDK11B, CMAS, LRRK2, SCYL1, GART, DLAT, PROZ, AKAP5, CDK8, MYO1D, CLPP, PPP1R9B, KCNMB3, PTGIS, DUSP22, MAP4K1, GNAT1, GMPR, NDUFB7, MAGI2, BBOX1, GK, CYP2C8, EPHA8, CYSLTR1, KSR2, SUCNR1, PUDP, MMP25, CHRNA1, PYCR1, LMAN1, SNAP25, HSD17B10, F10, GRK6, TGFBR1, DHCR7, GHRHR, PSAP, G6PC1, PON1, SEC14L2, PPM1L, CHRNB1, GALNT1, LHPP, FRK, MAN1A1, AK2, HS3ST1, PPP1R12A, F2, PTGFR, PYGL, HBG1, MTMR11, SBF2, PYCR2, PTPRH, PARP15, IRAK3, EPS8L1, PDLIM5, PTPN5, HTR2B, SMPD1, GSTA4, PTPRM, MAP3K6, NQO1, TBK1, BLK, VKORC1L1, S100A13, CAMK1G, GET3, GALM, ULK4, SPHK2, CLK3, SCPEP1, PPFIA4, KCNQ2, BRD4, GNLY, SIK3, TSSK1B, HMOX2, KCNJ3, GSTO1, COX8A, DARS2, DUSP6, ATP5F1B, NEDD8-MDP1, GABRA2, MMP11, DUSP3, INS, DBF4, AKT2, KCNJ12, IL4I1, PTPMT1, CDK5, PPP6C, ACTR2, FSHR, HEXB, FFAR1, SLC12A4, AKAP8L, AMY2B, MAPK10, C1S, AURKA, TSSK4, KYAT1, ODC1, PRKAR1A, HSD17B7, TLR7, SHPK, JAKMIP1, CDC14A, EPOR, CHRM5, KCNJ6, PPP1R1A, PISD, CPB1, NME2, ISYNA1, HIPK4, PNLIPRP2, BPHL, SPHK1, LDHAL6B, CKMT1A, F9, BRD3, PDC, CERK, SLC25A10, WARS1, PPP1R16B, FGFR4, TXNRD1, STK38, IKBKB, EPHA5, PTPN13, OXT, CYP2C18, MAP2K4, GUCY2F, HASPIN, ASS1, ACP1, ANXA3, RPS6KA4, PDE10A, PI4KA, CACNA1C, TGFBR2, JAK1, BCKDK, ATM, MMP7, SLC5A6, CD46, AMHR2, DARS1, NR3C2, PHGDH, PTGER4, EPHA4, MB, SGK2, PTGDR, ELOVL4, PYGM, PKLR, GABRB2, LTA4H, HAGH, HLA-DQA2, SMOX, HRH2, DRD3, CRAT, RORA, TSPO, PCBD1, SAA1, TK1, GPR18, IL3RA, FDX1, FBP2, PRKAG1, IFNAR2, EEF2K, DAPP1, MAP3K5, CHIA, SOAT1, ACAN, PDPK1, ABCG1, P3H3, POR, TP53RK, TLL2, CLK1, IDH3G, DGKH, STK26, NDUFS3, WNK4, TSSK2, MAP3K1, SRPK2, BHMT2, GOT1, AKR1B10, ATP2A1, SLC1A7, NEU2, GABRB3, RDH8, PRP4K, PIP4K2A, NCAN, DRD1, MAP2K2, PDGFRA, HTR1B, BLVRB, GABRA1, CAST, GRK2, COMP, TAOK3, PKMYT1, GSK3A, LCN9, BTK, KRTAP5-3, LALBA, LY96, CYP2D6, HRH1, MR1, PPP1CC, PDE1B, MAPK4, GCSH, P4HTM, CHM, DUSP21, TAOK1, ACP4, PPP1R42, DCPS, ITPKA, GRIN3A, PRKCD, NDUFV2, PADI3, FCER1A, THNSL1, MUSK, TOP1MT, HTR3A, EEA1, PPP2R2C, IDH3B, MTRR, IL6R, RAMP2, SYNC, CHIT1, SNRK, CPE, PRKG1, ASRGL1, KCNMA1, RABGGTA, TBCK, ACE, MGST3, PTPN14, PPP2R3A, GNRHR, PAPSS1, SIK1, EIF2AK4, SACM1L, SIRT3, ERN2, P4HB, PTP4A3, SCN2A, NDUFA12, PPP1R2, CD1A, SERPINC1, CAMK2B, ALPL, NMNAT1, ACHE, CACNA1B, NDUFA2, SGPL1, AKT3, OXCT1, PDE7A, MAPKBP1, CA13, DBI, NPR2, ADRA2B, CAVIN4, ROCK1, TFF2, PAK5, CA5A, HSD17B11, KCNJ5, CDK3, ANKK1, MAN1B1, AKAP10, GYG1, SLC25A15, HK3, B4GALT2, DPEP1, ADRA2C, CYB5B, BCR, CLPX, C17orf75, PRKAG2, HIF1AN, PTDSS1, ECE1, NEK10, PTDSS2, MET, SYK, PPP1R10, SKP2, GRM8, MAP3K9, GSTA5, SLC7A9, CHRND, ACADSB, GRIN3B, ALDH1A2, HK2, WNK2, SLC16A4, PYCR3, PRLR, PGK1, CAPNS1, PDE8A, ESRRG, INPP5K, ALDH18A1, PIK3C2A, RFK, PTPRO, ATP1A1, IP6K2, MAP4K2, NME1, LIMK2, DGKB, CIB2, TRAPPC6A, TRAPPC5, ADRB3, STK35, DUSP15, NAGK, WNK3, PLAUR, NDUFB6, SYT2, PDHA1, PRX, WNK1, GPX1, AGTR2, PNLIP, TH, CLC, G6PC2, KCNN3, GOT2, PPM1B, PRKD3, STK24, CLCNKA, TLR2, TYK2, BUB1B, P4HA2, ITK, PTGER1, MMP20, HPN, RLBP1, AK7, PDK4, CKB, MASP2, LARS2, LIPF, SOD1, LTF, RXRB, F5, TNFSF13B, GAK, NRGN, AGXT2, CACNA1A, INSR, ACACA, CSNK1D, ULK3, ILK, PIM1, SERPINB3, PPP2R2B, DOLPP1, NDUFB4, YARS2, FDXR, SELP, TRPM6, GABRD, CHRNA2, RPS6KL1, TRAPPC1, MTMR12, CA7, TXK, PANK1, HBB, C8G, PHKA2, PPAT, GRIK3, CDC25B, SBK2, PPP2R1B, CDKN2B, RARRES1, HIBCH, CTDSP1, GABBR2, TK2, PTPN4, CUBN, XYLB, STK16, GPX2, ATP6V1B2, BMP2K, CAMK2N1, PPEF1, HLCS, LAP3, MTAP, TPSB2, CDK17, FPGS, EPHB4, MAP2K1, KCNK6, NEK8, MMP17, CHRM2, CTDP1, KIF5B, ATP4A, PKN2, GPRC5A, SSTR2, DDR2, NMT2, ATR, TRAF3IP3, S100A12, CMA1, CDK5R2, TAAR1, NEK4, UQCRQ, FGR, PDGFRB, DUSP7, BLVRA, KDR, CDK13, UCK1, MARK4, SCGB1A1, LTC4S, MAP4K5, PKIA, RPS6KA1, SLC16A8, PKIB, ERO1B, PDXP, PPFIA3, PPM1M, MAT2A, MS4A2, NDUFA9, AKAP11, TUBB2B, HADHA, IL2RB, KSR1, INPP5E, SLC7A4, TPTE, CSNK2A1, CSNK2B, PTGIR, BPI, DYRK3, ART1, CLK2, ALOX5, EPHA6, GMDS, CXCR1, ALAS1, PIP5K1A, PLA2G2D, CGA, DCD, PCK1, SLC22A5, CYGB, PPP1R11, MARK2, CSNK1A1, PPIB, CFL1, GABRA6, RIOK2, ARAF, PPP1R3D, PRKCQ, LHCGR, CDKL4, CTSL, KCND2, DHRS4, MTMR9, SCMH1, VKORC1, ACCS, TRPM8, PDF, SLC29A1, GSTA3, VRK3, PIK3CB, PPP1R12B, CRP, KCNE1, NDUFS6, IGF1R, AKT1, GPX7, S100P, CHRNA7, TNK2, GLUD1, GSR, SLC25A5, BUB1, CELA2A, TNK1, TTBK2, CXCL10, TPI1, PNKP, STK17A, PPP1R14A, SERPINA1, LAMTOR3, GNMT, DAO, TST, EN2, MMACHC, NUDT9, IMPA1, QDPR, TPK1, SLC22A8, MAOB, CSF2RA, ATP2C1, IP6K1, PNP, HAO1, OPRD1, NME7, SLK, ACVR2A, BMX, FARSB, CDK14, GLP1R, GLS, SLC16A5, HARS1, ADRB2, SUCLG2, PRKAB1, SLC22A6, GLRX2, TMPRSS15, SLC25A29, KCNC4, SCN1B, AURKAIP1, COX7C, IRAK1BP1, P4HA1, PRKAR2B, RYR1, HLA-B, SLC36A1, DTYMK, PRSS1, ALDH4A1, KCNMB4, TPH1, HMGCS1, NEK2, SCN1A, SLC13A2, TAT, SLC7A3, SGPP1, CLEC3B, BDKRB2, ACOT13, MTMR6, H6PD, TRIB2, IL5, STRADA, GSTT2, SLC6A2, NDUFA8, CDKL5, SCN11A, GRIA1, TRIB3, ACVR2B, SPTLC2, SEPSECS, EIF2AK3, NID1, CACNA1I, RDH5, PPP2R5C, PHKA1, KCNK2, PSKH1, GUSB, PSTPIP1, CDKN1B, CA5B, PIK3R3, BMPR1B, PPP1R3C, PIK3R4, TPSAB1, RIDA, PPME1, EGLN1, PLA2G1B, DUSP19, OXTR, PLEKHA4, CYB5R1, IFNGR2, ATP5F1C, HTR7, NNT, GRK4, MMP16, EEF2, GLDC, PXK, TUBA1B, TSSK6, GM2A, CEACAM5, PDHA2, ARL1, RNASE4, KCNH2, PVR, CSNK1G2, AURKC, F11, PTH, C3, MAP3K14, TWF2, ADCK5, CLK4, CD55, MTMR14, SORCS3, SLC13A1, DDX39B, TRPV1, FGB, NOXO1, ULK2, PTPN21, LCK, PPP2R5A, CAMK1D, RPS6KA3, SLC12A7, RPIA, CRYBB1, CDK1, AKAP4, PTPRN, MAP3K3, MYLK, CDKN3, PFAS, SLC25A22, STKLD1, GRIK5, WARS2, PRSS8, GLRB, MTFMT, PTPN7, DAPK1, DDAH1, ADRA1D, STK32C, DLD, SHMT2, SLC25A6, TAOK2, NUAK2, CYTH3, LIPA, HDC, CAMKV, MMAA, ARPC2, SLC6A5, AARS1, AGXT, METAP1, UPP1, PIK3CA, PIK3AP1, UCKL1, PLPP1, SNAP23, PCSK1, GZMB, SLC18A1, SOAT2, KCNA1, CYP2C9, SLC6A3, NDUFB1, PLPP3, SLC3A1, MAP2K5, TUBB3, NNMT, AKAP12, AKAP9, PRKCH, EIF2AK1, PPP1CB, KCNN1, CA4, CD4, GRM4, NMNAT3, GAPDHS, NLK, CACNA1D, MAPKAPK3, ITPK1, DUSP8, CD80, TAS1R2, SHMT1, PAK6, ATP6V1A, PPM1A, NME6, TRAPPC6B, ITGA4, PTGR2, HLA-DRB1, TUBA4A, PLPPR2, G6PC3, MAP3K10, CFB, ABAT, CAT, GPX8, TTBK1, MVK, COMTD1, MMP1, SIGLEC1, CDH5, OAS1, CS, BRDT, GSK3B, MAST2, TRPV3, MTMR4, REG1A, RXRA, PTPN18, NDUFB10, CNR2, BRD2, HLA-A, PPP2R5E, FLT3LG, PGK2, PNCK, NAGS, RDX, CSNK1G1, MAP1A, ESD, PPT1, MMP27, CPT2, MAP4K4, DGKA, INPP5D, DNTT, CALM3, SIRPD, AMY2A, SLC2A2, SSTR1, PPP1R15B, SELE, NPPB, KCNQ3, MSRA, PRKG2, CARTPT, HSD17B8, MAPK8IP1, ISG20, PRKAG3, SLC1A6, CYB5A, C1QB, TLR8, PRKCZ, FADS1, DRD5, FOLH1, PIK3R5, RNASEL, SMG1, MAPK3, NDUFAB1, SSH2, PRKAR2A, CD86, KIDINS220, PMVK, NT5C2, DUSP16, RTCA, CALY, FGGY, ADH5, RSL24D1, PIM3, MYLK2, PPIF, PFKL, DGKD, PAK2, PVALB, SSB, PBK, SPR, ILKAP, GLRA1, GABRG3, PPP1R3G, PANK3, RIOK3, DSTN, ROCK2, PI4K2A, C4A, GRM2, SCTR, NEK1, NTRK3, VTN, HTR1A, GABRE, PDE9A, CA3, LYN, TNNI3, SLC6A9, NSF, PPP2CB, GNB1, DDAH2, VDAC2, GPX6, MMP19, STK3, SLC12A6
Column: 12967_2025_6261_MOESM2_ESM.xlsx-normal_combined_gene_summary-id; 12967_2025_6261_MOESM3_ESM.xlsx-normal_TMZ_vs_untreated_combine-id

Genes (6): PRKAA1, IFNAR1, PGK1, TRAPPC1, HIF1A, STAT1
Column: 12967_2025_6261_MOESM4_ESM.xlsx-Sheet1-sgRNA_oligo_sequences

Paper: PMC11887098
